Paper: PMC11341988
Source: Rummagene, which extracts columns of genes from supplementary tables. Genes are given as human symbols even where the study used another organism, and not in the table's order.

Column: DataSheet_2.xlsx-Supp_Table_3-Unnamed_7
Genes (26): AGL, ANTXR1, APC, BRCA1, BRIP1, CHEK2, EGFR, ELP1, FANCC, FANCM, FH, G6PC1, GBA1, GPR161, HMBS, HNF1A, LZTR1, MITF, MRE11, MUTYH, NTHL1, SDHB, SERPINA1, SLX4, SUFU, WRN
